Gene lists read by software from the paper's tables and supplementary files (Rummagene). Names were converted to human gene symbols, whatever the organism studied; row order is not kept.

Genes (1460): ABRACL, ACAA2, ACBD3, ACKR4, ACP1, ACTA2, ACTB, ACTG1, ACTR10, ACTR2, ACTR3, ADAM33, ADAMTS1, ADAMTS6, ADD3, ADH5, ADI1, ADIRF, ADRM1, ADSS2, AHI1, AIDA, AK1, AKAP9, AKR1B1, AKR1C2, AKR1C3, AKR7A2, ALDH9A1, ALDOA, ALG5, ALKBH7, ANAPC11, ANAPC16, ANKRD10, ANKRD12, ANKRD13D, ANKRD28, ANKRD36, ANKRD36C, ANP32A, ANP32B, ANTXR1, ANXA1, ANXA11, ANXA2, ANXA4, ANXA5, ANXA6, ANXA7, AP1S1, AP2B1, AP2M1, AP2S1, AP3S1, APEX1, APRT, ARCN1, ARF1, ARF4, ARF5, ARFGAP3, ARGLU1, ARHGDIA, ARL1, ARL2, ARL2BP, ARL3, ARL4C, ARL6IP4, ARL6IP5, ARLN, ARPC1A, ARPC1B, ARPC2, ARPC3, ARPC4, ARPC5, ARPC5L, ARSG, ATG3, ATL3, ATM, ATOX1, ATP5F1A, ATP5F1B, ATP5F1C, ATP5F1D, ATP5F1E, ATP5IF1, ATP5MC1, ATP5MC2, ATP5MC3, ATP5ME, ATP5MF, ATP5MG, ATP5MJ, ATP5MK, ATP5PB, ATP5PD, ATP5PF, ATP5PO, ATP6V0B, ATP6V0E1, ATP6V1D, ATP6V1E1, ATP6V1F, ATP6V1G1, ATRAID, ATXN10, AURKAIP1, B2M, BAALC, BAD, BAG2, BANF1, BASP1, BAX, BBLN, BCAP31, BCL7C, BEX3, BGN, BICC1, BLOC1S1, BLVRB, BMERB1, BNIP3L, BOD1, BRI3, BRK1, BSG, BTF3, BTF3L4, BTG1, BUD31, BZW1, C11orf58, C12orf57, C12orf75, C14orf119, C19orf53, C1QBP, C1R, C1S, C1orf122, CACYBP, CALCOCO1, CALCOCO2, CALD1, CALM1, CALM2, CALM3, CALR, CALU, CAMK2N1, CAMLG, CAMTA1, CAP1, CAPG, CAPN2, CAPNS1, CAPRIN1, CAPZA1, CAPZA2, CAPZB, CAST, CAV1, CAV2, CAVIN1, CAVIN3, CBLB, CBR1, CBX1, CBX3, CCDC124, CCDC14, CCDC80, CCDC85B, CCL2, CCN2, CCND1, CCNG1, CCNI, CCNL1, CCNL2, CCT2, CCT3, CCT4, CCT5, CCT6A, CCT7, CCT8, CD164, CD47, CD59, CD63, CD68, CD81, CD99, CDC123, CDC26, CDC42, CDK2AP1, CDK4, CDKN1A, CDKN2C, CDKN3, CDV3, CEBPD, CEMIP, CETN2, CFAP36, CFL1, CFL2, CFLAR, CHCHD2, CHCHD5, CHD9, CHIC2, CHMP2A, CHMP3, CHMP5, CHURC1, CIAO2B, CIB1, CISD1, CISD2, CITED2, CKLF, CLIC1, CLIC4, CLNS1A, CLPP, CLTA, CLTB, CLTC, CMPK1, CMTM6, CMYA5, CNBP, CNIH1, CNIH4, CNN3, COA3, COA4, COL14A1, COL16A1, COL18A1, COL1A1, COL1A2, COL5A1, COL6A1, COL6A2, COL6A3, COL8A1, COMMD1, COMMD6, COMP, COMT, COPB1, COPB2, COPE, COPRS, COPS2, COPS8, COPS9, COPZ1, COPZ2, COTL1, COX14, COX16, COX4I1, COX5A, COX5B, COX6A1, COX6B1, COX6C, COX7A1, COX7A2, COX7A2L, COX7B, COX7C, COX8A, COXFA4, CPNE1, CPNE3, CRABP2, CREB3L1, CREBZF, CRIP2, CRTAP, CRYAB, CSDE1, CSNK1A1, CSNK2B, CSRP1, CST3, CSTB, CTDNEP1, CTHRC1, CTNNA1, CTNNAL1, CTSB, CTSK, CTSZ, CUTA, CXXC5, CYB5A, CYB5R3, CYBRD1, CYC1, CYCS, CYSTM1, CYTL1, CZIB, DAB2, DAD1, DAP, DARS1, DBI, DCN, DCTN2, DCTN3, DDT, DDX17, DDX39B, DDX5, DECR1, DEK, DENND10, DGCR6L, DGUOK, DNAJA1, DNAJA2, DNAJC15, DNAJC8, DNPH1, DPT, DPYSL2, DRAP1, DST, DSTN, DUSP14, DUT, DYNLL1, DYNLRB1, DYNLT1, EBPL, ECH1, ECHS1, ECI2, EDF1, EEA1, EEF1A1, EEF1B2, EEF1D, EEF2, EFEMP1, EHD2, EI24, EID1, EIF1, EIF1AX, EIF1B, EIF2A, EIF2AK4, EIF2S1, EIF2S2, EIF3A, EIF3D, EIF3E, EIF3F, EIF3G, EIF3H, EIF3I, EIF3K, EIF3L, EIF3M, EIF4A1, EIF4B, EIF4E2, EIF4EBP1, EIF4G2, EIF4H, EIF5, EIF5A, EIF6, ELK3, ELOB, ELOC, EMC4, EMC7, EMILIN1, EMP1, EMP3, ENAH, ENO1, ENOSF1, ENPP2, EPRS1, EPS8, ERCC1, ERGIC3, ERH, ERLEC1, ERP29, ESD, ETF1, ETFB, EVA1B, FAAP20, FABP5, FAM114A1, FAM133B, FAM162A, FAM177A1, FAM89B, FAU, FBL, FBLN1, FBLN2, FBN1, FHL1, FHL2, FIBP, FIS1, FKBP1A, FKBP3, FKBP8, FLOT1, FNBP4, FOS, FRMD6, FSCN1, FTH1, FTL, FUNDC2, FUS, FXYD5, G3BP1, G3BP2, GABARAP, GABARAPL2, GADD45GIP1, GALNT1, GAPDH, GCLM, GCSH, GDI2, GET3, GGCT, GHITM, GINM1, GLIPR1, GLO1, GLRX, GLRX3, GLRX5, GNAI2, GNAI3, GNAS, GNB1, GNB2, GNG11, GNG12, GNG5, GPATCH2L, GPX1, GPX4, GPX7, GPX8, GREM1, GSPT1, GSTM3, GSTO1, GSTP1, GTF2A2, GTF2H5, GTF3A, GTF3C6, GUK1, GYPC, H1-2, H1-4, H2AJ, H2AZ1, H2AZ2, H3-3A, H3-3B, H4C3, H6PD, HADHA, HADHB, HAX1, HCFC1R1, HDDC2, HDGF, HDLBP, HEBP1, HEBP2, HERPUD1, HIF1A, HIGD1A, HIGD2A, HIKESHI, HINT1, HLA-B, HMCN1, HMGA1, HMGB1, HMGN1, HMGN2, HMOX1, HNRNPA0, HNRNPA1, HNRNPAB, HNRNPC, HNRNPF, HNRNPH1, HNRNPK, HNRNPM, HNRNPR, HNRNPU, HOMER3, HOOK2, HSBP1, HSD17B12, HSP90AA1, HSP90AB1, HSP90B1, HSPA4, HSPA8, HSPA9, HSPB1, HSPB6, HSPD1, HSPE1, HSPG2, HSPH1, IAH1, ID1, ID3, IFI16, IFI27L2, IFI6, IFITM2, IFITM3, IFNGR2, IFT57, IGBP1, IGFBP3, IGFBP4, IGFBP6, IK, IKBIP, IL1R1, IL6ST, ILF2, ILK, IMPDH2, INSIG1, IPO5, IPO7, IQGAP1, IRX3, ISCU, ISOC2, ITGA10, ITGAE, ITGB1BP1, ITM2B, JAK1, JDP2, JOSD2, JPT1, JTB, JUND, KCTD12, KDELR1, KDELR2, KDELR3, KGD4, KHDRBS1, KIF5B, KPNB1, KRT10, KRTCAP2, LAMB1, LAMB2, LAMP2, LAMTOR1, LAMTOR2, LAMTOR4, LAMTOR5, LAPTM4A, LARP6, LAYN, LBH, LDHA, LDHB, LDLR, LENG8, LEPROT, LGALS1, LGALS3, LHFPL6, LIMS1, LMAN1, LMAN2, LMNA, LMO4, LPAR1, LRP1, LRRC59, LRRFIP2, LSM1, LSM10, LSM2, LSM3, LSM4, LSM5, LSM7, LTAP1, LTBP2, LUC7L3, LUM, LY6E, MAF1, MAGED1, MAGED2, MANF, MAP1B, MAP1LC3B, MAP2K2, MAP4, MAP4K4, MARCKS, MARCKSL1, MAT2A, MATR3, MAZ, MBD2, MCFD2, MCTS1, MCUB, MDH1, MDH2, MDM4, MEA1, METAP2, METTL26, METTL5, METTL9, MFAP2, MFAP5, MGST1, MGST3, MICOS10, MICOS13, MIEN1, MIF, MIMS2, MLEC, MLF2, MMADHC, MMP24OS, MOB1A, MORF4L1, MORF4L2, MPC2, MPG, MRC2, MRFAP1, MRPL11, MRPL12, MRPL13, MRPL14, MRPL15, MRPL17, MRPL18, MRPL20, MRPL21, MRPL23, MRPL27, MRPL3, MRPL33, MRPL34, MRPL36, MRPL40, MRPL41, MRPL43, MRPL47, MRPL51, MRPL52, MRPL54, MRPL57, MRPS12, MRPS15, MRPS16, MRPS21, MRPS33, MRPS34, MRPS6, MSN, MT-ATP6, MT-ATP8, MT-CO1, MT-CO2, MT-CO3, MT-CYB, MT-ND1, MT-ND2, MT-ND3, MT-ND4, MT-ND4L, MT-ND5, MT-ND6, MT1E, MT1X, MT2A, MTCH2, MTDH, MTHFD2, MTIF3, MTLN, MTPN, MXRA7, MYDGF, MYH9, MYL12A, MYL12B, MYL6, MYL6B, MYL9, MYO1B, MYOF, MZT2A, MZT2B, N4BP2L2, NAA10, NAA20, NAA38, NAA50, NABP1, NACA, NAP1L1, NARS1, NBL1, NCOA4, NDFIP1, NDUFA1, NDUFA11, NDUFA12, NDUFA13, NDUFA2, NDUFA3, NDUFA5, NDUFA6, NDUFA8, NDUFAB1, NDUFAF2, NDUFAF3, NDUFAF8, NDUFB1, NDUFB10, NDUFB11, NDUFB2, NDUFB3, NDUFB4, NDUFB5, NDUFB6, NDUFB7, NDUFB9, NDUFC1, NDUFC2, NDUFS3, NDUFS4, NDUFS5, NDUFS6, NDUFS7, NDUFS8, NDUFV1, NDUFV2, NEDD8, NENF, NFATC4, NFE2L2, NFIC, NFIX, NHLRC3, NHP2, NICOL1, NKTR, NME1, NME4, NNMT, NOL7, NOP10, NOP53, NPC2, NPHP3, NPM1, NQO1, NR2F2, NRBP1, NREP, NSA2, NT5DC2, NT5E, NTAN1, NUCB2, NUCKS1, NUCLEOLIN, NUDC, NUPR1, NUTF2, OAT, OAZ1, OCIAD1, ODF2L, OGA, OGT, OLA1, OPTN, OSBPL1A, OSBPL8, OST4, OSTC, PA2G4, PABPC1, PABPC4, PABPN1, PAIP1, PAK2, PALLD, PAM, PARK7, PCBP1, PCBP2, PCMT1, PCNP, PCSK7, PDAP1, PDCD10, PDCD5, PDCD6, PDGFRB, PDLIM2, PDLIM4, PDLIM7, PDPN, PDZD11, PEA15, PEBP1, PEG10, PENK, PEPD, PFDN2, PFDN4, PFDN5, PFN1, PFN2, PGAM1, PGD, PGK1, PGLS, PGRMC1, PHAX, PHB1, PHB2, PHGDH, PHLDA2, PHPT1, PILRB, PJA2, PKD1, PKIG, PKM, PLAC9, PLEKHH2, PLIN2, PLIN3, PLOD2, PLP2, PLPP3, PLS3, PMEPA1, PMP22, PNISR, PNN, PNRC1, POLE4, POLR1D, POLR2E, POLR2F, POLR2I, POLR2J, POLR2J3, POLR2K, POLR2L, POMP, POSTN, PPA1, PPDPF, PPIA, PPIB, PPIC, PPM1G, PPP1CA, PPP1CB, PPP1CC, PPP1R14B, PPP1R7, PPP2R1A, PPP4C, PRAF2, PRDX1, PRDX2, PRDX3, PRDX4, PRDX5, PRDX6, PRELID1, PRKAR1A, PRMT1, PRP4K, PRPF38B, PRRX1, PRRX2, PRSS23, PSAT1, PSMA1, PSMA3, PSMA4, PSMA5, PSMA7, PSMB1, PSMB2, PSMB3, PSMB4, PSMB5, PSMB6, PSMB7, PSMC1, PSMC2, PSMC3, PSMC4, PSMC5, PSMD1, PSMD12, PSMD13, PSMD14, PSMD2, PSMD4, PSMD7, PSMD8, PSME1, PSME2, PSMG1, PSMG2, PTGES3, PTMA, PTMS, PTP4A2, PTRHD1, PTTG1, PTTG1IP, PTX3, PXDN, PXK, PYCARD, PYURF, RAB10, RAB11A, RAB13, RAB14, RAB18, RAB1A, RAB2A, RAB32, RAB34, RAB5C, RAB7A, RABAC1, RAC1, RACK1, RAD21, RAD23A, RAD23B, RALA, RALBP1, RAN, RANBP1, RAP1A, RAP1B, RBIS, RBM3, RBM39, RBM5, RBM6, RBM8A, RBX1, RCN1, RCN2, RDX, REEP3, REEP5, RER1, REV3L, REXO2, RFTN1, RGS10, RHEB, RHOA, RHOC, RHOQ, RNASEH2C, RNF11, RNF181, RNF213, RNF7, RNH1, ROCK2, ROMO1, RPL10, RPL10A, RPL11, RPL12, RPL13, RPL13A, RPL14, RPL15, RPL17, RPL18, RPL18A, RPL19, RPL21, RPL22, RPL22L1, RPL23, RPL23A, RPL24, RPL26, RPL26L1, RPL27, RPL27A, RPL28, RPL29, RPL3, RPL30, RPL31, RPL32, RPL34, RPL35, RPL35A, RPL36, RPL36A, RPL36AL, RPL37, RPL37A, RPL38, RPL39, RPL4, RPL41, RPL5, RPL6, RPL7, RPL7A, RPL8, RPL9, RPLP0, RPLP1, RPLP2, RPN1, RPS10, RPS11, RPS12, RPS13, RPS14, RPS15, RPS15A, RPS16, RPS18, RPS19, RPS19BP1, RPS2, RPS20, RPS21, RPS23, RPS24, RPS25, RPS26, RPS27, RPS27A, RPS27L, RPS28, RPS29, RPS3, RPS3A, RPS4X, RPS4Y1, RPS5, RPS6, RPS7, RPS8, RPS9, RPSA, RPSA2, RRAGA, RRAS, RSL1D1, RSL24D1, RSRP1, RSU1, RTF2, RTL8C, RTN3, RTN4, RTRAF, RUNX1, RWDD1, S100A10, S100A11, S100A13, S100A16, S100A4, S100A6, SAP18, SARAF, SAT1, SBDS, SCAND1, SCCPDH, SCOC, SCP2, SDC2, SDCBP, SDHC, SDHD, SEC11A, SEC13, SEC23A, SEC31A, SEC61B, SEC61G, SEC62, SELENOF, SELENOH, SELENOK, SELENOM, SELENOT, SELENOW, SEPTIN10, SEPTIN11, SEPTIN7, SERBP1, SERF2, SERINC1, SERP1, SERPINB1, SERPINB6, SET, SF1, SF3B2, SF3B5, SF3B6, SFRP2, SGCB, SH3BGRL, SH3BGRL3, SH3GLB1, SH3KBP1, SHPRH, SIRAL2, SIVA1, SKP1, SLC25A3, SLC25A37, SLC25A5, SLC25A6, SLC44A1, SLC4A7, SLIRP, SMARCA1, SMARCA5, SMDT1, SMIM14, SMIM15, SMIM19, SMIM20, SMIM26, SMIM30, SMS, SNAI2, SND1, SNED1, SNF8, SNRPB, SNRPB2, SNRPC, SNRPD1, SNRPD2, SNRPD3, SNRPE, SNRPF, SNRPG, SNU13, SNX17, SNX2, SNX3, SNX6, SNX7, SNX9, SOD1, SON, SPARC, SPATS2L, SPCS1, SPCS2, SPOCK1, SQSTM1, SRA1, SRGN, SRI, SRM, SRP14, SRP72, SRP9, SRRM2, SRSF11, SRSF3, SRSF9, SSB, SSBP1, SSR1, SSR2, SSR3, SSR4, SSU72, ST13, STAT1, STAT2, STAU1, STK17A, STMN1, STMN2, STMP1, STOML2, STRAP, STUB1, STX16, SUB1, SUCLG1, SUCLG2, SUGP2, SUGT1, SUMO1, SUMO2, SUMO3, SUPT4H1, SYAP1, SYNCRIP, SYPL1, TADA3, TAF10, TAF1D, TAF9, TAGLN, TAGLN2, TALDO1, TANK, TARS1, TAX1BP1, TAX1BP3, TBCA, TBCB, TCEA1, TCEAL3, TCEAL4, TCEAL8, TCEAL9, TCP1, TECR, TERF2IP, TFG, TFPI2, TGFB1I1, TGFBR2, THBS2, THOC7, THRAP3, THY1, TIA1, TIMM13, TIMM17A, TIMM8B, TIMMDC1, TIMP1, TIMP2, TIMP3, TIPRL, TKT, TLE5, TLN1, TM4SF1, TMA7, TMBIM6, TMCO1, TMED10, TMED2, TMED3, TMED9, TMEM123, TMEM141, TMEM147, TMEM14B, TMEM14C, TMEM158, TMEM167A, TMEM179B, TMEM183A, TMEM208, TMEM219, TMEM230, TMEM258, TMEM259, TMEM45A, TMEM50A, TMEM59, TMEM98, TMOD3, TMSB10, TMSB4X, TNC, TNFRSF12A, TNFRSF1A, TOMM20, TOMM22, TOMM7, TPGS2, TPI1, TPM1, TPM2, TPM3, TPM4, TPT1, TRAM1, TRAPPC1, TRAPPC2L, TRIR, TRMT112, TSPAN5, TSPO, TTC14, TTC3, TUBA1A, TUBA1B, TUBA1C, TUBB, TUBB4B, TUBB6, TWF1, TXN, TXN2, TXNDC17, TXNDC9, TXNL1, TXNL4A, TXNRD1, UAP1, UBA2, UBA52, UBB, UBC, UBE2A, UBE2B, UBE2D2, UBE2D3, UBE2E3, UBE2G2, UBE2I, UBE2K, UBE2L3, UBE2L6, UBE2M, UBE2N, UBE2R2, UBE2S, UBE2V2, UBL3, UBL5, UBXN1, UCHL3, UFC1, UGDH, UQCC2, UQCR10, UQCRB, UQCRC1, UQCRFS1, UQCRH, UQCRQ, URI1, UROS, USP14, UXT, VAMP3, VAMP5, VAPA, VAT1, VBP1, VCAN, VCL, VDAC1, VDAC2, VDAC3, VEGFB, VIM, VKORC1, VMP1, VPS26A, VPS28, VPS29, VPS35, VTI1B, WASF2, WASHC3, WDR1, WDR83OS, WSB1, WWTR1, XBP1, XRCC5, XRCC6, XRN2, YBX1, YBX3, YIF1A, YIPF3, YIPF5, YWHAB, YWHAE, YWHAG, YWHAH, YWHAQ, YWHAZ, YY1, ZC3H15, ZCRB1, ZFR, ZMAT2, ZNF207, ZNF358, ZNF428, ZNF706, ZNF83, ZNHIT1, ZRANB2, ZYX
Column: mmc2.xlsx-mrTPC-Supplemental_Data_1_Differential_gene_expression_DGE_data_for_seven_TPC_subpopulations_categorized_by_scRNA-seq
Caption: this subpopulation (Figure 3B). We also saw TGFB1 enriched in the SLC40A1+ TPCs (see **Data S1**)  Data S1. Differential gene expression (DGE) data for seven TPC subpopulations categorized by scRNA-seq, related to Figure 1

Genes (588): ACSL4, ACTA2, ACTB, ACTG1, ACTR2, ACTR3, ADAMTS1, ADAMTS6, ADIRF, AHI1, AHNAK, AK5, AKR1C1, AKR1C2, ALDOA, ANKRD11, ANP32B, ANXA1, ANXA2, ANXA5, AP2S1, AP3S1, APRT, ARL2, ARL4C, ARPC1A, ARPC1B, ARPC2, ARPC3, ARPC5, ASNS, ASPN, ATF4, ATF5, ATOX1, ATP2B1, ATP5F1D, ATP5F1E, ATP5MC2, ATP5PO, ATP6V1F, B2M, BAALC, BAG2, BANF1, BBLN, BCAT1, BLVRB, BOD1, BRI3, BRK1, BTF3, BUD31, C12orf75, C19orf53, C1QBP, C1R, C1S, CADM1, CALM1, CALM2, CAMK2N1, CAP1, CAPG, CAPN2, CAPNS1, CAPZB, CAV1, CAV2, CAVIN1, CCL2, CCN1, CCN2, CCN5, CCNI, CCNL1, CCNL2, CD151, CD47, CD59, CD63, CDC42, CDC42EP3, CDK2AP1, CDKN3, CDV3, CEMIP, CENPF, CFD, CFL1, CFL2, CFLAR, CH25H, CHCHD2, CHMP1B, CITED2, CLDN11, CLIC1, CLIC4, CLTA, CLTC, CNBP, COL12A1, COL14A1, COL8A1, COMMD6, COMP, COPRS, COTL1, COX7A2L, CRABP2, CREB3L1, CRLF1, CRTAP, CSDE1, CSTB, CTDNEP1, CTHRC1, CTSB, CTSK, CTSZ, CXCL1, CXCL12, CXCL6, CXXC5, CYB5R3, CYSTM1, CYTL1, DAB2, DAD1, DBI, DCBLD2, DDIT4, DDX17, DDX5, DEK, DIO2, DPP4, DRAP1, DSTN, DUSP14, DYNLL1, DYNLT1, EDF1, EEF1A1, EEF1B2, EEF1D, EEF2, EFEMP1, EHD2, EIF1, EIF1AX, EIF1B, EIF2S2, EIF3E, EIF3F, EIF3H, EIF3K, EIF3L, EIF4EBP1, EIF4G2, EIF6, ELN, ELOB, EMILIN1, EMP1, EMP3, ENO1, ENOSF1, ENPP2, EPRS1, EPS8, ERP29, ESD, EVA1B, F3, FAM114A1, FAM20A, FAU, FBLN1, FGF2, FGF7, FHL1, FHL2, FIS1, FKBP1A, FLNA, FN1, FOS, FOXC1, FOXQ1, FRMD6, FST, FTH1, FTL, FUS, FXYD5, GADD45GIP1, GAPDH, GAS1, GCLM, GDI2, GLIPR1, GLIS3, GLRX, GNAI2, GNAS, GNG5, GPNMB, GPX1, GPX4, GPX8, GREM1, GTF3A, GUK1, H2AZ1, H6PD, HAX1, HCFC1R1, HDLBP, HERPUD1, HINT1, HLA-B, HMGA1, HMOX1, HNRNPA1, HNRNPC, HNRNPH1, HNRNPK, HPD, HSBP1, HSP90AB1, HSPA8, HSPA9, HSPB1, IARS1, ID3, IFI27L2, IGF1, IGFBP3, IGFBP4, IGFBP7, IRX3, ISCU, ITGA10, JDP2, JTB, KDELR1, KDELR2, KDELR3, KRT10, LAMB2, LAMTOR1, LARP6, LDHB, LGALS1, LGALS3, LIMS1, LMNA, LMO4, LRP1, LSM7, LUC7L3, LY6E, MAP1B, MARCKS, MAZ, METRNL, METTL26, MICAL2, MICOS13, MME, MORF4L1, MPC2, MRC2, MRPS6, MSN, MT-ATP6, MT-ATP8, MT-CO1, MT-CO2, MT-CO3, MT-CYB, MT-ND1, MT-ND2, MT-ND3, MT-ND4, MT-ND4L, MT-ND5, MT-ND6, MT1E, MT2A, MTDH, MTHFD2, MTPN, MYDGF, MYH9, MYL12A, MYL12B, MYL9, MYO1B, MZT2B, N4BP2L2, NABP1, NACA, NAP1L1, NARS1, NDUFB2, NENF, NFATC4, NID2, NKTR, NME1, NOP10, NPM1, NPTX1, NR3C1, NREP, NUCLEOLIN, NUPR1, OAF, OAZ1, ODF2L, OPTN, OSBPL8, OST4, OSTC, PABPC1, PARK7, PCBP1, PCBP2, PCSK1, PCSK7, PDGFC, PDGFRA, PDLIM2, PDLIM4, PDLIM7, PEA15, PENK, PFDN2, PFN1, PGLS, PHGDH, PHLDA1, PHPT1, PITX1, PKM, PLIN2, PLP2, PLPP1, PNISR, PNN, POLR2J3, POLR2L, POSTN, PPDPF, PPIA, PPIC, PPP1R14B, PRDX5, PRELID1, PRG4, PSAT1, PSMA7, PSMB7, PSMD8, PTGFR, PTMS, RAB32, RAB7A, RAC1, RACK1, RALA, RAMP1, RAN, RAP1B, RASD1, RBM3, RBM6, RBP4, RCAN1, RCN1, REV3L, RGCC, RHOA, RHOB, RHOC, RNF7, RNH1, RPL10, RPL10A, RPL11, RPL12, RPL13, RPL13A, RPL14, RPL15, RPL18, RPL18A, RPL19, RPL21, RPL22, RPL22L1, RPL23, RPL23A, RPL24, RPL26, RPL27, RPL27A, RPL28, RPL29, RPL3, RPL30, RPL31, RPL32, RPL34, RPL35, RPL35A, RPL36, RPL36A, RPL37, RPL37A, RPL38, RPL4, RPL41, RPL5, RPL6, RPL7, RPL7A, RPL8, RPL9, RPLP0, RPLP1, RPLP2, RPS10, RPS11, RPS12, RPS13, RPS14, RPS15, RPS15A, RPS16, RPS18, RPS19, RPS2, RPS20, RPS21, RPS23, RPS24, RPS25, RPS27, RPS27A, RPS27L, RPS28, RPS29, RPS3, RPS3A, RPS4X, RPS4Y1, RPS5, RPS6, RPS7, RPS8, RPS9, RPSA, RRAS, RSL1D1, RSL24D1, RSRP1, RTN4, RTRAF, RUNX1, RWDD1, S100A10, S100A11, S100A13, S100A16, S100A4, S100A6, SAT1, SBDS, SEC11A, SEC61B, SEC61G, SELENOP, SEPTIN11, SERBP1, SERF2, SERPINE1, SERPINE2, SET, SFRP1, SFRP4, SH3BGRL3, SHMT2, SIRAL2, SLC1A5, SLC25A3, SLC25A37, SLC25A6, SLC38A1, SMS, SNAI2, SNAPC1, SNED1, SNU13, SNX3, SNX9, SOX4, SPARC, SQSTM1, SRM, SRP72, SRRM2, SRSF11, SSR3, ST13, STAT3, STC1, STC2, STK17A, SUB1, SUMO2, TAF9, TAGLN, TAGLN2, TARS1, TCEA1, TGFB1I1, THBS1, THBS2, TIMP3, TMA7, TMEM119, TMEM14C, TMEM158, TMEM219, TMSB10, TMSB4X, TNFAIP6, TNFRSF11B, TNFRSF12A, TOMM20, TOMM7, TOP2A, TPI1, TPM1, TPM2, TPM3, TPM4, TPT1, TRIB3, TSPAN5, TSPO, TTC14, TTC3, TUBB, TXNL1, TXNL4A, TXNRD1, UBA52, UBL3, UNC5B, UPP1, UQCRH, VAT1, VCAN, VDAC1, VDAC2, VEGFB, VIM, VKORC1, VMO1, VMP1, WDR1, WDR83OS, WSB1, XBP1, YARS1, YBX1, YIF1A, YWHAB, YWHAE, YWHAQ, YWHAZ, ZNF706, ZYX
Column: mmc2.xlsx-TPC_State_A-Unnamed_0

Genes (615): ACKR4, ACSL4, ACTB, ADAM33, ADAMTS6, ADD3, ADH5, AHR, AK1, AKR1C1, AKR1C3, ALCAM, ALDOA, ANKRD28, ANKRD36, ANKRD36C, ANXA1, AP2M1, AP2S1, ARF4, ARID5B, ARL6IP5, ARLN, ARPC1B, ARPC3, ATP5F1A, ATP5F1C, ATP5F1D, ATP5F1E, ATP5IF1, ATP5MC1, ATP5MC2, ATP5MC3, ATP5ME, ATP5MF, ATP5MG, ATP5MJ, ATP5MK, ATP5PD, ATP5PF, ATP5PO, ATP6V0E1, ATP6V1G1, ATRAID, B2M, BASP1, BEX3, BGN, BICC1, BNIP3L, BRK1, BTF3, BTG1, BZW1, C12orf57, C12orf75, C14orf119, C19orf53, C1GALT1, C1orf122, CADM1, CALR, CALU, CAPNS1, CAPZB, CAST, CAVIN1, CAVIN3, CBR1, CCDC80, CCNI, CCNL1, CCNL2, CD164, CD44, CD59, CD63, CD81, CD99, CDC26, CDK2AP1, CDKN1A, CDKN3, CEBPD, CENPF, CFD, CFL1, CHCHD2, CHMP2A, CISD1, CLIC1, CNIH1, CNN3, COL16A1, COL1A1, COL5A3, COL6A1, COL6A2, COL6A3, COMMD6, COPB1, COPS9, COPZ2, COX14, COX4I1, COX5B, COX6B1, COX6C, COX7A1, COX7A2, COX7A2L, COX7B, COX7C, COXFA4, CRLF1, CRTAP, CRYAB, CST3, CSTB, CUTA, CXCL12, CXCL8, CYB5A, CYB5R3, CYBA, CYP1B1, CYTL1, DAD1, DBI, DCN, DDIT4, DDT, DDX17, DDX5, DENND10, DIO2, DIRAS3, DNAJA1, DNAJC15, DPT, DPYSL2, DST, DSTN, DYNLL1, EDF1, EDNRB, EEF1A1, EEF1B2, EEF1D, EEF2, EFEMP1, EID1, EIF3E, EIF3F, EIF3G, EIF3H, EIF3I, EIF3K, EIF3L, EIF4A1, EIF4B, EIF5A, ELOB, ELOC, EMC4, EMILIN1, ENAH, ENOSF1, EPDR1, EPHX1, EREG, ERGIC3, ESD, ETFB, FAM114A1, FAP, FAT1, FAU, FGF7, FGFR1, FIS1, FKBP1A, FN1, FSTL1, FTL, FUS, FYN, GABARAPL2, GADD45A, GADD45GIP1, GALNT1, GAPDH, GINM1, GLRX, GNAS, GNG11, GNG12, GPNMB, GPX1, GPX4, GREM1, GSTP1, GTF2H5, GUK1, H3-3A, HCFC1R1, HDLBP, HEBP2, HIF1A, HIGD2A, HINT1, HMGA1, HNRNPH1, HPD, HSP90AB1, HSP90B1, HSPA8, HSPB1, HSPB6, HSPE1, ID1, ID3, IER3, IFI16, IFITM2, IFITM3, IGF1, IGFBP4, IGFBP6, IGFBP7, IL1R1, ITGA10, ITGB5, ITM2B, JAK1, JUN, KDELR1, KDELR2, KDELR3, KLF9, LAMTOR5, LAPTM4A, LBH, LDHA, LDHB, LEPROT, LGALS1, LGALS3, LMAN1, LMCD1, LRP1, LTBP2, LUC7L3, LXN, LY6E, MAFB, MAGED1, MAP2K2, MARCKS, MARCKSL1, MAT2A, MCFD2, MDM4, MEDAG, MFAP5, MGST1, MGST3, MICOS10, MMP1, MMP14, MMP24OS, MORF4L1, MRC2, MRPL51, MT-ATP6, MT-ATP8, MT-CO1, MT-CO2, MT-CO3, MT-CYB, MT-ND1, MT-ND2, MT-ND3, MT-ND4, MT-ND4L, MT-ND5, MT-ND6, MXRA7, MYL12A, MYL12B, MYL6, MYL6B, MYL9, MZT2B, N4BP2L2, NAA38, NACA, NAP1L1, NDUFA1, NDUFA11, NDUFA12, NDUFA13, NDUFB1, NDUFB10, NDUFB11, NDUFB2, NDUFB3, NDUFB4, NDUFB5, NDUFB7, NDUFC2, NDUFS5, NDUFV2, NEDD8, NENF, NFE2L2, NFIC, NFIL3, NFIX, NKTR, NME4, NNMT, NOP10, NOP53, NPC2, NPM1, NQO1, NR2F2, NSA2, NUCB2, OAT, OAZ1, OGT, OST4, OSTC, PABPC1, PAM, PARK7, PCBP1, PDCD6, PDGFRA, PDGFRB, PDLIM2, PEBP1, PEG10, PENK, PFDN5, PFN1, PGK1, PGRMC1, PHPT1, PLAC9, PLIN3, PLPP1, PLPP3, PLXDC1, PMP22, PNISR, PNN, PNRC1, POLE4, POLR2J3, POLR2L, POMP, POSTN, PPA1, PPIA, PPIB, PPIC, PRAF2, PRDX1, PRDX2, PRDX3, PRDX4, PRDX5, PRDX6, PRG4, PRKAR1A, PROCR, PRRX1, PRRX2, PRSS23, PSAT1, PSMB1, PSMB3, PSMB5, PSMB6, PTGFR, PTMA, PTP4A2, PTX3, PYCARD, RAB10, RAB13, RAB2A, RABAC1, RAC1, RACK1, RAMP1, RASD1, RBIS, RBM39, RBM5, RBM6, RBP4, RBX1, RCAN1, REXO2, RHOA, RHOB, RNF7, RPL10, RPL10A, RPL11, RPL12, RPL13, RPL13A, RPL14, RPL15, RPL18, RPL18A, RPL19, RPL21, RPL22, RPL22L1, RPL23, RPL23A, RPL24, RPL26, RPL27, RPL27A, RPL28, RPL29, RPL3, RPL30, RPL31, RPL32, RPL34, RPL35, RPL35A, RPL36, RPL36A, RPL36AL, RPL37, RPL37A, RPL38, RPL39, RPL4, RPL41, RPL5, RPL6, RPL7, RPL7A, RPL8, RPL9, RPLP0, RPLP1, RPLP2, RPS10, RPS11, RPS12, RPS13, RPS14, RPS15, RPS15A, RPS16, RPS18, RPS19, RPS2, RPS20, RPS21, RPS23, RPS24, RPS25, RPS26, RPS27, RPS27A, RPS27L, RPS28, RPS29, RPS3, RPS3A, RPS4X, RPS4Y1, RPS5, RPS6, RPS7, RPS8, RPS9, RPSA, RRAGA, RSRP1, RWDD1, S100A10, S100A11, S100A13, S100A4, SAP18, SAT1, SCAND1, SCP2, SCRG1, SEC11A, SEC61B, SEC61G, SELENOF, SELENOM, SELENOP, SEPTIN11, SEPTIN7, SERF2, SERPINE1, SERPINE2, SERPING1, SF1, SF3B5, SF3B6, SFRP1, SFRP4, SH3BGRL, SH3BGRL3, SH3GLB1, SIRAL2, SKP1, SLC25A3, SLC25A37, SLC25A6, SLC3A2, SLC44A1, SLC4A7, SMIM14, SMYD3, SNAPC1, SNRPD2, SNX3, SNX6, SNX9, SOD1, SOD3, SPARC, SPCS1, SPCS2, SPON2, SPTSSA, SRGN, SRI, SRP14, SRSF9, SSR2, SSR4, ST13, STAT1, STC2, STEAP1, STMP1, SUMO1, SUMO2, TAGLN, TALDO1, TCEAL3, TCEAL8, TCEAL9, TGFBR2, TGM2, THY1, TIMP1, TIMP3, TKT, TM4SF1, TMA7, TMED10, TMED2, TMEM14C, TMEM158, TMEM179B, TMEM230, TMEM258, TMEM45A, TMEM50A, TMEM59, TMSB10, TNC, TNFRSF11B, TNFRSF12A, TNFRSF1A, TOMM7, TPI1, TPM2, TPT1, TRAM1, TRAPPC1, TRMT112, TSPO, TXN, UBA52, UBB, UBC, UBL5, UNC5B, UQCR10, UQCRB, UQCRH, UQCRQ, VAMP5, VKORC1, VMO1, VMP1, WDR83OS, WSB1, YBX1, YBX3, YPEL3, YWHAB, YWHAE, ZNHIT1
Column: mmc2.xlsx-TPC_State_B-Unnamed_0

Genes (1208): AAK1, ABCA1, ABL2, ACADVL, ACAT1, ACIN1, ACP1, ACSL3, ACTB, ACTG1, ACTR10, ADAM10, ADAM12, ADAM33, ADAMTS1, ADAMTS2, ADAMTS6, ADAR, ADI1, ADIRF, AEBP1, AFF4, AHNAK, AIDA, AK1, AKAP9, AKR1B1, AKR1C1, AKR1C2, AKR1C3, AKR7A2, ALDOA, ALKBH7, ANAPC11, ANKLE2, ANKRD10, ANKRD11, ANKRD12, ANKRD13D, ANKRD28, ANKRD36, ANKRD36C, ANP32B, ANXA1, ANXA2, ANXA4, ANXA5, ANXA6, ANXA7, AP1S1, AP2M1, AP2S1, AP3S1, APLP2, APP, APRT, ARF1, ARF3, ARF4, ARGLU1, ARHGDIA, ARL1, ARL2, ARL3, ARL6IP4, ARLN, ARMC9, ARPC1A, ARPC1B, ARPC2, ARPC3, ARPC4, ARPC5, ARSG, ASH1L, ATM, ATOX1, ATP1A1, ATP2A2, ATP2B1, ATP5F1A, ATP5F1B, ATP5F1C, ATP5F1D, ATP5F1E, ATP5IF1, ATP5MC1, ATP5MC2, ATP5MC3, ATP5ME, ATP5MF, ATP5MG, ATP5MJ, ATP5MK, ATP5PB, ATP5PD, ATP5PF, ATP5PO, ATP6V0E1, ATP6V1F, ATXN2, AURKAIP1, BAD, BANF1, BAZ2B, BBLN, BCL7C, BEX3, BIRC6, BLOC1S1, BLTP1, BLVRB, BMP1, BNC2, BOLA3, BPTF, BRI3, BRK1, BTF3, C12orf57, C12orf75, C19orf53, C1GALT1, C1QBP, C1R, C1S, C1orf122, CA12, CACYBP, CADM1, CALCOCO1, CALM1, CALM2, CALM3, CAMTA1, CAND1, CAP1, CAPG, CAPN2, CAPNS1, CAPZA2, CAPZB, CAV1, CAV2, CAVIN1, CAVIN3, CBLB, CCDC14, CCDC25, CCDC85B, CCN1, CCN2, CCN5, CCND1, CCNI, CCNL1, CCNL2, CCT3, CCT5, CCT7, CCT8, CD109, CD248, CD46, CD59, CD9, CDC37, CDC42, CDC50A, CDH11, CDK12, CDK2AP1, CELF1, CEMIP, CENPB, CEP350, CETN2, CFH, CFL1, CFL2, CFLAR, CH25H, CHCHD2, CHD2, CHD9, CHI3L1, CHMP2A, CHMP3, CHMP5, CIAO2B, CIB1, CKAP4, CLIC1, CLIC4, CLSTN1, CLTA, CLTB, CMPK1, CMYA5, COL11A1, COL12A1, COL14A1, COL16A1, COL18A1, COL1A1, COL1A2, COL3A1, COL4A1, COL4A2, COL5A1, COL5A2, COL5A3, COL6A1, COL6A2, COL6A3, COL8A1, COMMD6, COPE, COPRS, COPS6, COPS8, COPS9, COPZ1, COPZ2, COTL1, COX16, COX17, COX20, COX4I1, COX5A, COX5B, COX6A1, COX6B1, COX6C, COX7A1, COX7A2, COX7A2L, COX7B, COX7C, COX8A, COXFA4, CPLANE1, CRABP2, CREB3L2, CREBZF, CRIP2, CRYAB, CSDE1, CSNK2B, CSRP1, CST3, CSTB, CTNNAL1, CTSA, CTSB, CTSD, CTSL, CUEDC2, CUTA, CXCL12, CXCL6, CYB5A, CYB5R3, CYCS, CYP1B1, CYSTM1, CYTL1, DAD1, DAP, DBI, DBNL, DCN, DCTN2, DCTN3, DDT, DDX17, DDX39B, DDX5, DECR1, DENND2B, DGUOK, DNAJC1, DNAJC15, DNAJC8, DNPH1, DRAP1, DSEL, DST, DSTN, DUT, DYNC1LI2, DYNLL1, DYNLRB1, DYNLT1, ECHS1, ECI2, EDEM3, EDF1, EDIL3, EEA1, EEF1A1, EEF1B2, EEF1D, EEF2, EFEMP1, EGFR, EGR1, EID1, EIF1, EIF1AX, EIF2S2, EIF3E, EIF3F, EIF3G, EIF3H, EIF3I, EIF3K, EIF3M, EIF4A1, EIF4B, EIF4EBP1, EIF5A, EIF5B, ELL2, ELN, ELOB, ELOC, EMILIN1, EMP3, ENG, ENO1, ENOSF1, ENPP2, EREG, ERH, ESD, ETFB, FABP5, FAM133B, FAM162A, FAM177A1, FAM20A, FAM20C, FAP, FAT1, FAU, FBLN1, FBLN2, FBN1, FBXW5, FDPS, FGF7, FGFR1, FHL1, FIBP, FIS1, FKBP1A, FKBP3, FKBP8, FLRT2, FN1, FNBP4, FNDC1, FNDC3B, FOS, FSCN1, FTH1, FTL, FUNDC2, FUS, G6PD, GABARAPL2, GADD45GIP1, GALNT2, GALNT5, GAPDH, GAS1, GATAD1, GCC2, GCSH, GDF15, GHITM, GJA1, GLG1, GLIS3, GLO1, GLRX3, GNAI2, GNAS, GNB2, GNG11, GNG12, GNG5, GOLGB1, GON4L, GPATCH2L, GPNMB, GPX1, GPX4, GREM1, GRN, GSTO1, GSTP1, GTF2A2, GTF2H5, GTF2I, GTF3A, GTF3C6, GUK1, H2AJ, H2AZ1, H2AZ2, H3-3A, H6PD, HADHB, HCFC1R1, HDLBP, HEBP1, HECTD1, HERC4, HEXA, HIGD1A, HIGD2A, HINT1, HLA-A, HLA-B, HMCN1, HMGA1, HMGB1, HMGN1, HMGN2, HNRNPA1, HNRNPA2B1, HNRNPA3, HNRNPC, HOOK2, HOXC8, HPD, HSBP1, HSP90AA1, HSP90AB1, HSP90B1, HSPA5, HSPA8, HSPB1, HSPB6, HSPB7, HSPD1, HSPE1, HSPG2, HTATSF1, HTRA1, IDH3G, IER2, IER3, IFI27L2, IFITM2, IFITM3, IGF1, IGF2R, IGFBP3, IGFBP6, IGFBP7, ILF2, ILK, INSIG1, ISCU, ISOC2, ITGA10, ITGA11, ITGAV, ITGB1, ITGB5, JPT1, JUN, JUNB, KCNMA1, KDELR2, KIDINS220, KIF1C, KIF5B, KLF6, KLF9, KMT2A, LAMA4, LAMB1, LAMB2, LAMC1, LAMP1, LAMP2, LAMTOR1, LAMTOR2, LAMTOR5, LDHA, LDHB, LDLR, LENG8, LGALS1, LGALS3, LIMA1, LMAN1, LMNA, LOXL2, LPP, LRP1, LSM2, LSM3, LSM4, LSM7, LTAP1, LTBP1, LTBP2, LUC7L, LUC7L3, LY6E, MACF1, MAFB, MAGED2, MAML2, MAN1A1, MAP1B, MAP1LC3B, MAP2K2, MAP4, MAP4K4, MARCHF6, MARK3, MAT2A, MAZ, MCL1, MCTS1, MDH1, MDH2, MDM4, MEA1, METAP2, METTL26, METTL9, MGAT4B, MGST1, MGST3, MIA3, MICOS10, MICOS13, MIDN, MIF, MKLN1, MLH3, MME, MMP14, MMP2, MMP24OS, MOCS2, MORF4L1, MPC2, MPDZ, MPV17, MRC2, MRFAP1, MRPL11, MRPL13, MRPL20, MRPL21, MRPL23, MRPL33, MRPL40, MRPL41, MRPL51, MRPL52, MRPS15, MRPS21, MRPS33, MRPS34, MRPS6, MT-ATP6, MT-CO1, MT-CO2, MT-CO3, MT-CYB, MT-ND1, MT-ND2, MT-ND3, MT-ND4, MT-ND4L, MT-ND5, MT-ND6, MT1E, MT2A, MTCH1, MTLN, MTPN, MXRA5, MXRA7, MXRA8, MYCBP2, MYDGF, MYL12A, MYL12B, MYL6, MYL6B, MYL9, MYO9A, MZT2A, MZT2B, N4BP2L2, NAA10, NAA38, NABP1, NACA, NAP1L1, NDUFA1, NDUFA11, NDUFA12, NDUFA13, NDUFA2, NDUFA3, NDUFA5, NDUFA6, NDUFAB1, NDUFAF2, NDUFAF3, NDUFAF8, NDUFB1, NDUFB10, NDUFB11, NDUFB2, NDUFB3, NDUFB4, NDUFB5, NDUFB6, NDUFB7, NDUFC1, NDUFC2, NDUFS3, NDUFS4, NDUFS5, NDUFS6, NDUFS7, NDUFS8, NDUFV1, NDUFV2, NEDD8, NELFE, NENF, NFAT5, NFATC4, NFU1, NHP2, NIBAN2, NICOL1, NID1, NID2, NIPBL, NKTR, NME1, NME4, NOP10, NOP53, NOTCH2, NPHP3, NPM1, NQO1, NR2F2, NRP1, NRP2, NSA2, NSD1, NTAN1, NUCKS1, NUCLEOLIN, NUDT1, NUFIP2, NUMB, NUPR1, NUTF2, OAF, OAZ1, ODF2L, OGA, OGT, OLA1, OLFML2B, OS9, OSMR, OST4, OSTC, P3H1, P4HA2, PABPC1, PABPN1, PALLD, PAM, PAPPA, PARK7, PCLAF, PCM1, PCNP, PCOLCE, PCSK7, PDAP1, PDCD5, PDGFRA, PDGFRB, PDIA3, PDLIM2, PDLIM4, PDZD11, PEA15, PEBP1, PENK, PEPD, PFDN1, PFDN2, PFDN5, PFKP, PFN1, PGAM1, PGK1, PGLS, PGRMC1, PHB1, PHB2, PHLDA1, PHLDA2, PHPT1, PILRB, PIN1, PINK1, PKD1, PKM, PKN2, PLA2R1, PLAC9, PLAU, PLEKHH2, PLIN3, PLOD2, PLOD3, PLP2, PLPP3, PLXDC1, PLXDC2, PNISR, PNN, POGZ, POLE4, POLK, POLR2E, POLR2F, POLR2J, POLR2J3, POLR2K, POLR2L, POLR3GL, POMP, POSTN, PPA1, PPDPF, PPFIBP1, PPIA, PPP1R10, PPP1R14B, PPP1R7, PRDX1, PRDX2, PRDX3, PRDX5, PRDX6, PRELID1, PRKDC, PRMT1, PRP4K, PRPF38B, PRRC2C, PRRX1, PRRX2, PSAP, PSIP1, PSMA1, PSMA3, PSMA4, PSMA7, PSMB1, PSMB2, PSMB3, PSMB4, PSMB5, PSMB6, PSMB7, PSMC1, PSMC3, PSMC5, PSMD2, PSMD4, PSMD8, PSME1, PSME2, PTGES3, PTGFR, PTGFRN, PTGR1, PTK7, PTMA, PTMS, PTPN11, PTPRG, PTRHD1, PTTG1, PTX3, PUM1, PXDN, PYCARD, QSOX1, RAB13, RAB34, RAB5C, RABAC1, RAC1, RACK1, RAN, RANBP1, RAP1A, RBM3, RBM39, RBM5, RBM6, RBMS1, RBP4, RBX1, REV3L, REXO2, RHOA, RHOC, RIF1, RMDN1, RNASEH2C, RND3, RNF213, RNF7, RNH1, ROMO1, RPA3, RPAP2, RPL10, RPL10A, RPL11, RPL12, RPL13, RPL13A, RPL14, RPL15, RPL17, RPL18, RPL18A, RPL19, RPL21, RPL22, RPL22L1, RPL23, RPL23A, RPL24, RPL26, RPL26L1, RPL27, RPL27A, RPL28, RPL29, RPL3, RPL30, RPL31, RPL32, RPL34, RPL35, RPL35A, RPL36, RPL36A, RPL36AL, RPL37, RPL37A, RPL38, RPL39, RPL4, RPL41, RPL5, RPL6, RPL7, RPL7A, RPL8, RPL9, RPLP0, RPLP1, RPLP2, RPN1, RPS10, RPS11, RPS12, RPS13, RPS14, RPS15, RPS15A, RPS16, RPS18, RPS19, RPS19BP1, RPS2, RPS20, RPS21, RPS23, RPS24, RPS25, RPS26, RPS27, RPS27A, RPS27L, RPS28, RPS29, RPS3, RPS3A, RPS4X, RPS4Y1, RPS5, RPS6, RPS7, RPS8, RPS9, RPSA, RPSA2, RRAS, RRBP1, RSF1, RSRP1, RTF2, RTRAF, RUFY3, RUNX1, RUVBL1, RWDD1, S100A10, S100A11, S100A13, S100A16, S100A4, S100A6, SACS, SAP18, SAT1, SBDS, SCOC, SCP2, SDCBP, SDHC, SDHD, SEC11A, SEC24D, SEC61B, SEC61G, SEL1L, SELENOF, SELENOH, SELENOM, SELENOW, SEPTIN11, SEPTIN7, SERBP1, SERF2, SERPINB6, SERPINE1, SERPINF1, SERPINH1, SET, SETX, SF1, SF3B1, SF3B5, SF3B6, SFPQ, SH3BGRL, SH3BGRL3, SHPRH, SIL1, SIRAL2, SKA2, SKP1, SLC16A3, SLC1A3, SLC20A1, SLC25A3, SLC25A36, SLC25A37, SLC25A5, SLC25A6, SLC38A10, SLC38A2, SLC39A14, SLC39A7, SLC3A2, SLC4A7, SLC7A8, SLFN5, SLIRP, SMG1, SMIM30, SMOC1, SMS, SNED1, SNF8, SNRPB, SNRPC, SNRPD2, SNRPD3, SNRPE, SNRPF, SNRPG, SNU13, SNX17, SNX3, SNX6, SOD1, SON, SOX4, SPAG9, SPCS1, SPOCK1, SRGAP1, SRI, SRM, SRP14, SRP9, SRRM2, SRSF11, SRSF5, SRSF6, SRSF9, SSB, SSBP1, SSC5D, SSR4, ST13, STAT3, STC2, STEAP2, STMN1, STMN2, STMP1, STRAP, STUB1, STX16, SUB1, SUCLG2, SUGP2, SUMO1, SUMO2, SUMO3, SYNE1, SYNJ2, TAF10, TAF9, TAGLN, TAGLN2, TALDO1, TAX1BP3, TBCA, TBCB, TBX3, TCEAL3, TCEAL4, TCEAL8, TCEAL9, TCF4, TEAD1, TENM3, TENT5A, TFPI2, TGFBI, TGOLN2, THBS1, THBS2, THOC7, THY1, TIA1, TIMM13, TIMM8B, TIMMDC1, TK1, TKT, TLE5, TM9SF2, TMA7, TMEM147, TMEM14B, TMEM14C, TMEM165, TMEM167A, TMEM230, TMEM258, TMEM259, TMSB10, TMSB4X, TNC, TNFAIP2, TNFAIP6, TNFRSF11B, TNFRSF1A, TNRC6A, TNRC6B, TOMM22, TOMM7, TPBG, TPGS2, TPI1, TPM1, TPM2, TPM3, TPM4, TPT1, TRAK2, TRAM2, TRAPPC1, TRAPPC2L, TRIM38, TRIO, TRIOBP, TRIP11, TRIR, TRMT112, TRPS1, TSPO, TTC14, TTC17, TUBA1A, TUBA1B, TUBB, TUG1, TXN, TXN2, TXNDC17, TXNL4A, TYMP, TYMS, UBA52, UBB, UBE2A, UBE2L3, UBE2N, UBL5, UBR5, UBXN1, UCHL1, UCHL3, UFC1, UGCG, UGDH, UNC5B, UQCC2, UQCR10, UQCRB, UQCRFS1, UQCRH, UQCRQ, UROS, UXT, VAMP3, VAMP5, VASN, VBP1, VCAM1, VCAN, VCL, VDAC1, VDAC2, VEGFA, VEGFB, VIM, VKORC1, VMP1, VPS13C, VPS28, VPS29, VTI1B, WDR1, WDR83OS, WNT5A, WSB1, XBP1, XRCC6, YBX1, YWHAB, YWHAE, YWHAH, YWHAQ, ZBTB7A, ZC3H11A, ZCRB1, ZEB1, ZFHX3, ZFHX4, ZFP36L1, ZFP36L2, ZFYVE16, ZKSCAN1, ZMAT2, ZMYM2, ZNF207, ZNF281, ZNF292, ZNF638, ZNHIT1, ZRANB2
Column: mmc2.xlsx-TPC_State_C-Unnamed_0

Paper: PMC8324492 (part 1 of 2)
